Paper: PMC8114525
Source: Rummagene, which extracts columns of genes from supplementary tables. Genes are given as human symbols even where the study used another organism, and not in the table's order.

Column: 40104_2021_Article_586.nxml--Gene_name
Caption: also significantly changed in HS along with increased gene expression of APOA4, APOA1, FABP1, FABP**2**  The effect of HS and MOLP supplementation on the logfold change (logFC) of differentially expressed genes (DEGs) in pairwise comparison (HS vs. CON, HSM vs. CON and HSM vs. HS) that encode proteins in fat digestion and absorption pathwayAPOA4APOA1FABP1FABP2MTTPLOC100344166LOC100339512LOC100343913PLA2G2FPLA2G12BPLA2G5NPC1L1APOBABCG8LOC100359181PLA2G1B
Genes (12): PLA2G1B, FABP1, APOB, APOA1, MTTP, ABCG8, PLA2G5, APOA4, FABP2, PLA2G2F, NPC1L1, PLA2G12B
